Paper: PMC12894176
Gene lists read by software from the paper's tables and supplementary files (Rummagene). Names were converted to human gene symbols, whatever the organism studied; row order is not kept.

Column: 12519_2025_Article_996.nxml-Table_1-Gene
Genes (136): AASS, ABCD1, ABCD4, ACAD8, ACADM, ACADS, ACADSB, ACADVL, ACAT1, ACSF3, ADA, ADK, AHCY, ALDH4A1, AMT, ARG1, ARSB, ASL, ASS1, AUH, BCKDHA, BCKDHB, BTD, CA5A, CBS, CLPB, CPS1, CPT1A, CPT2, CYP11B1, CYP21A2, DBT, DDC, DLD, DMD, DNAJC19, DUOX2, DUOXA2, ETFA, ETFB, ETFDH, ETHE1, FAH, FTCD, G6PD, GAA, GALC, GALE, GALK1, GALM, GALNS, GALT, GAMT, GATM, GBA1, GCDH, GCH1, GCSH, GLA, GLDC, GNMT, GSS, HADH, HADHA, HADHB, HCFC1, HGD, HLCS, HMGCL, HMGCS2, HPD, HSD17B10, HTRA2, IDS, IDUA, IVD, LMBRD1, MAT1A, MCCC1, MCCC2, MLYCD, MMAA, MMAB, MMACHC, MMADHC, MMUT, MTHFR, MTR, MTRR, NADK2, NAGLU, NAGS, OAT, OPA3, OTC, PAH, PAX8, PC, PCBD1, PCCA, PCCB, PEX1, PEX10, PEX12, PEX13, PEX14, PEX16, PEX19, PEX2, PEX26, PEX3, PEX5, PEX6, PRODH, PTS, QDPR, SERAC1, SLC22A5, SLC25A13, SLC25A15, SLC25A20, SLC3A1, SLC6A8, SLC7A9, SMPD1, SPR, SUGCT, TAFAZZIN, TAT, TG, THRA, THRB, TIMM50, TPO, TSHB, TSHR
